Gene lists read by software from the paper's tables and supplementary files (Rummagene). Names were converted to human gene symbols, whatever the organism studied; row order is not kept.

Genes (7): SLC7A7, SLC7A1, SLC6A19, SLC15A1, SLC1A1, SLC7A9, SLC1A5
Column: RA-009-C8RA05421E.nxml--Parameters
Caption: As shown in **Table 2**  Effect of spermine supplementation on the amino acids transporters mRNA levels in the liver of pigletsa7 hConSLC1A1SLC1A5SLC7A1SLC7A7SLC7A9SLC6A19SLC15A1

Paper: PMC9063033
